Source: Rummagene, which extracts columns of genes from supplementary tables. Genes are given as human symbols even where the study used another organism, and not in the table's order.

Genes (7): APOA5 CETP GALNT2 GCKR LIPG LPL PLTP
Column: 2416.nxml--Unnamed_0
Caption: status × SNP effect interaction term at a false discovery rate (FDR) of 20% (**Table 3**)  Individual loci that exert differing effects in obese versus lean subjectsLocusLPLAPOA5GCKRCETPGALNT2LIPGPLTP

Paper: PMC4617143
